Paper: PMC13719752
Source: Rummagene, which extracts columns of genes from supplementary tables. Genes are given as human symbols even where the study used another organism, and not in the table's order.

Column: v1.xml-Table_1-Gene
Genes (53): SCN9A, JAG1, RETREG1, SPG11, SACS, MFF, ELOVL5, KIF1A, SCN11A, FDXR, DCTN1, ARSA, MTMR2, GAN, PRX, TECPR2, HYCC1, KIF1B, DNAJB2, MME, SYNE1, FLVCR1, CNTNAP1, SNAP29, DHTKD1, HADHA, TYMP, ADPRS, SBF2, PIEZO2, IBA57, GBF1, VPS13D, CYP2U1, PDXK, KIF5A, MCM3AP, NEFH, CLP1, SYT2, SPTBN4, RNF170, MPZ, MORC2, MPV17, DYNC1H1, ACOX1, IGHMBP2, POLG, MFN2, SETX, HSPB1, SH3TC2
